Paper: PMC4398980 (part 1 of 2)
Gene lists read by software from the paper's tables and supplementary files (Rummagene). Names were converted to human gene symbols, whatever the organism studied; row order is not kept.

Column: NIHMS62608-supplement-Supplementary_Table_3.xlsx-Sheet1-Gene_symbol
Caption: the validated expression gene list from GSE26817 (Supplementary Table 2) (IFN-gamma annotated genes) and **Supplementary Table 3**
Genes (51): ARFGEF2, BAZ1A, CDH17, DENND2C, DGLUCY, ENSA, EPO, GBA1, GLDN, H3C10, HAS2, IFRD1, IGSF3, LGMN, LRCH1, LYSMD2, MAL2, MMP16, MSI2, MTSS1, NAV3, NBN, NCOA3, OGFR, OLFML3, PC, PDE3A, PSMA6, PSMB8, PSME1, PTPRR, RBCK1, RIPK2, RNF19A, RPL37, S100A11, SAMD4A, SEMA6C, SERPINA5, SLCO2A1, SRI, STARD13, SULF2, TAP1, TAP2, TAPBP, TBX2, TNFAIP2, TXNIP, ZHX2, ZMYND8

Column: NIHMS62608-supplement-Supplementary_Table_1.xlsx-outfile_out_mergeddirect5Kandpr-gene_name
Caption: start site (TSS). All regions falling within a gene-coding region were also automatically annotated (**Supplementary Table 1**)
Genes (1168): AASS, ABCA9, ABCB4, ABHD16A, ABRA, ACBD4, ACBD5, ACBD7, ACHE, ACOT7, ACP2, ACP6, ACSF2, ACSL5, ACSS1, ACSS2, ACTG1, ACVR1C, ACY3, ADAMTS6, ADAMTS9, ADAMTSL4, ADAR, AFF1, AGPAT3, AIM2, AIPL1, AKAP1, AKAP5, ALMS1, AMER1, AMPD1, ANGPT1, ANGPTL1, ANKRD30BL, ANKRD33, ANKRD35, ANKRD42, ANKRD53, ANKRD55, ANKS1B, ANXA13, ANXA2R, ANXA9, AP4B1, AP4E1, AP4M1, AP5Z1, APOBEC3F, APOL1, APOL2, APOL3, APOL6, APPBP2, ARF6, ARFGAP1, ARFGEF2, ARHGAP17, ARHGAP25, ARHGAP40, ARHGAP45, ARHGDIG, ARHGEF10, ARHGEF19, ARID4B, ARL14, ARMC10, ARNT, ARPP19, ARSJ, ASB2, ASB4, ASB7, ASCC3, ASNS, ATAD2, ATG101, ATOSA, ATP13A4, ATP13A5, ATP2B4, ATP5MF, ATP6V0D2, ATR, ATXN1L, ATXN7, ATXN7L1, B2M, B3GNT6, BAGE4, BAK1, BANP, BATF, BAZ1A, BBC3, BCAM, BCAP29, BCAP31, BCAS1, BCAS2, BCAS3, BCAS4, BCL2L1, BCL2L10, BCL2L13, BCL2L15, BCL7B, BCO1, BEGAIN, BEND7, BET1, BIN1, BIRC3, BLM, BLVRA, BMP7, BNIPL, BRD3, BRIP1, BTN3A1, BTN3A2, BTN3A3, C11orf68, C16orf46, C19orf12, C1orf105, C1orf174, C1orf54, C1orf56, C21orf91, C2CD2, C2CD4B, C3orf49, C5orf15, CA12, CA14, CA2, CA4, CACNA1E, CACNA1F, CACYBP, CADPS, CALCOCO2, CAMSAP2, CAPG, CARM1, CASD1, CASP7, CASP8, CBFA2T3, CBLL1, CBLN3, CBX8, CCDC200, CCDC30, CCDC34, CCND1, CCNE2, CCNT2, CD200R1L, CD27, CD274, CD300C, CD40, CD47, CD79B, CD82, CDC27, CDC42SE1, CDC50A, CDH1, CDH26, CDK18, CEACAM1, CEBPD, CELF3, CEND1, CENPN, CEP15, CEP350, CERS2, CFAP107, CFAP58, CFAP69, CFAP91, CFB, CFLAR, CGN, CHCHD3, CHCT1, CHD8, CHFR, CHST5, CIART, CIITA, CIMIP1, CIMIP5, CINP, CKAP2L, CLASRP, CLDN12, CLDN15, CLIC5, CLIP4, CLNS1A, CLSPN, CMIP, CMPK2, CNN3, CNOT3, COL1A2, COL23A1, COPB1, COX4I2, COX6A2, COX7A2L, CPB1, CPB2, CPNE3, CPQ, CPSF4L, CPT1A, CPVL, CRBN, CREM, CRISPLD2, CROT, CSDE1, CSF1, CSHL1, CSRNP1, CSRNP2, CSRP1, CTCFL, CTRL, CTSK, CTSO, CUEDC1, CUL4B, CXorf38, CYB561, CYP19A1, CYP24A1, CYP3A4, CYP3A7, CYTH1, DAPK2, DAPP1, DBR1, DCAF10, DCAF13, DCAF7, DCAKD, DCK, DCLRE1A, DCLRE1C, DCTN4, DDHD1, DDO, DDR1, DDX19B, DDX28, DDX3X, DDX42, DDX54, DDX60, DDX60L, DECR1, DEFB116, DEFB121, DENND2C, DENND2D, DENND4B, DERL1, DEXI, DGLUCY, DHODH, DHRS2, DHX15, DHX32, DHX36, DHX8, DICER1, DIO1, DLD, DLGAP2, DMTF1, DMXL2, DNAAF2, DNAJA1, DND1, DNPEP, DOK5, DORIP1, DPYSL2, DRAM1, DRC9, DRD4, DTNA, DTWD1, DUSP1, DUSP10, DUSP5, DYNC1H1, DYNC2I1, DYNLL2, E2F3, EAPP, EARS2, EBAG9, ECE1, ECHS1, ECM1, EDEM1, EDN1, EFCAB3, EFHC1, EFR3A, EHD1, EHF, EIF2AK2, EIF2B5, EIF2S2, EIF3E, EIF3M, EIF4E3, ELAPOR2, ELF3, ELK4, EML1, ENG, ENPP7, ENSA, ENTREP3, EPO, EPPIN-WFDC6, EQTN, ERAP1, ERAP2, ERLN, ERP44, ESPNL, ESR1, ETNK2, ETV7, FA2H, FADD, FAM111A, FAM186B, FAM20B, FAM216B, FAM25A, FAM91A1, FANCF, FANK1, FAR1, FARP2, FBXL5, FBXO22, FBXO24, FBXO31, FBXO7, FCN1, FCRL3, FEZF2, FGD2, FGF2, FGG, FIZ1, FKBP11, FLG, FLG2, FLT3LG, FMNL1, FMR1, FNBP4, FOLR2, FOSL2, FOXA1, FOXF1, FOXH1, FOXP1, FOXS1, FRG2, FRMD3, FSTL4, FTSJ3, FZD6, GABPB1, GAGE10, GAPVD1, GATA5, GATA6, GATAD1, GBP1, GBP2, GBP4, GCH1, GDI2, GDPD1, GEMIN5, GIMAP2, GINS2, GJA5, GJA8, GJD3, GK, GLDN, GLRX2, GLYATL2, GMPS, GNA13, GNAS, GNB4, GNB5, GOPC, GOSR2, GPBAR1, GPBP1, GPHRA, GPR160, GPR39, GPR4, GPR61, GPRC5B, GRAMD2A, GRHL2, GRINA, GRK6, GSAP, GSDMD, GSTM2, GSTO1, GTPBP1, GUK1, GXYLT1, H1-3, H2AC14, H2AC17, H2AZ2, H4C13, HAX1, HDAC7, HDC, HEATR4, HEATR5B, HEATR6, HELZ2, HERC6, HFE, HIPK1, HIVEP1, HLA-DOA, HMGCS1, HNF4A, HNRNPD, HOXB3, HOXD13, HOXD9, HPCAL1, HSD17B7, HSDL2, HSP90AA1, HTATIP2, HYDIN, HYI, ICAM2, IDH2, IER2, IFI30, IFI44, IFI6, IFIH1, IFIT1, IFIT2, IFIT3, IFIT5, IFITM1, IFNL1, IFNL2, IFRD1, IGF2BP2, IGFBP3, IGIP, IGSF6, IL12RB1, IL15, IL15RA, IL17C, IL17RC, IL18BP, IL36A, IL7, IL7R, INHBA, INSL3, IRF1, IRF2, IRGM, ISG15, ISG20, ITGB5, ITM2B, ITPR1, ITPRIPL2, JADE1, JAK2, JTB, JUNB, KAT2A, KBTBD4, KBTBD7, KCNE3, KCNH8, KCNK10, KCNMA1, KIAA0040, KIAA0232, KIF13A, KIF9, KIFC1, KLF10, KLHL28, KPNA7, KRT2, KRT32, KRT37, KRT8, KRTAP1-3, KRTAP5-6, KRTCAP3, KTN1, LAMB1, LAMTOR4, LAPTM4B, LARP1, LARP7, LATS1, LBH, LEMD3, LEO1, LGALS3BP, LIF, LIN37, LINGO4, LIPT1, LMNA, LNPEP, LOC728743, LPCAT4, LPIN3, LRATD2, LRCH1, LRP2, LRP5, LRRC32, LRRCC1, LRRD1, LSM6, LTA4H, LY6E, LY6H, LYSMD1, LYSMD2, MAL2, MAMDC2, MAN1C1, MAP3K14, MAP3K3, MAPK6, MARCKSL1, MAX, MBNL3, MCCC2, MCL1, MDC1, MDH1B, MDM4, ME2, ME3, MED13, MED15, MED24, MELTF, MESD, METTL23, MFSD12, MGAM, MGRN1, MIDEAS, MINDY1, MKS1, MNS1, MOB3C, MOCOS, MOGAT3, MOV10, MRC2, MRGBP, MRPS23, MRPS33, MS4A1, MST1R, MT2A, MTDH, MTG1, MTIF3, MTMR4, MTSS1, MUC12, MUC20, MX1, MYBPC3, MYC, MYL12B, MYL4, MYO1A, MYO5A, MYO5C, MYOT, N4BP2L1, N4BP2L2, N4BP3, NAALADL2, NACA2, NAPB, NAPEPLD, NAT8, NAV3, NBN, NBPF1, NBPF10, NBPF15, NCAPG2, NCF2, NCOA3, NDRG4, NDUFA13, NECTIN4, NEDD1, NEDD9, NEMP2, NEURL1B, NFATC2, NFIC, NFKBIA, NHP2, NIPAL2, NIPSNAP3A, NMB, NMI, NMNAT2, NOD1, NOS2, NOTCH2, NPC1, NPR1, NPTX2, NR1D2, NR3C1, NR4A2, NRAS, NRCAM, NRN1, NSD1, NT5C3A, NTNG1, NUAK2, NUB1, NUCKS1, NUDCD1, NUDT16, NUDT5, NUDT8, NUGGC, NUSAP1, NXPE3, NYNRIN, OAF, OAS1, OAS2, OAS3, OGFOD3, OLFML3, OMA1, ONECUT1, OR52K1, ORC4, OSR1, OTOP1, OTUD4, OTUD7B, P2RX2, P2RY12, PABPC1, PANX1, PARD6B, PARP12, PARP14, PARP2, PARP3, PARP9, PAWR, PAX9, PCDHA5, PCF11, PCGF5, PCK1, PCK2, PCM1, PCYT1A, PDCL3, PDE4DIP, PDF, PDIA3, PECAM1, PFDN4, PFDN5, PHACTR2, PHLDA3, PIEZO1, PIK3C2B, PIK3CG, PILRA, PIP5K1B, PLA1A, PLAAT4, PLAUR, PLCG1, PLCG2, PLCXD2, PLEKHA4, PLEKHA6, PLEKHF2, PLPP3, PLS1, PLSCR1, PLXNC1, PMF1-BGLAP, PMS1, POGZ, POLA2, POLR1B, POMP, PON1, POU5F1B, PPFIA2, PPIL3, PPM1D, PPM1E, PPP1R2, PPP2R2A, PPP2R2C, PPP4R4, PRELID3B, PREX1, PRICKLE1, PRICKLE2, PRKD2, PRMT2IP, PRMT6, PROB1, PRR14, PRR16, PRR23C, PRR29, PRRC2C, PRRG4, PSKH2, PSMA3, PSMA4, PSMA5, PSMA6, PSMB2, PSMB4, PSMB5, PSMB8, PSMD6, PSME1, PSME4, PSMF1, PSMG4, PTBP1, PTGFRN, PTK2, PTPN1, PTPN22, PTPN3, PVRIG, PXDNL, PYDC1, PYGO2, RAB10, RAB19, RAB1A, RAB24, RAB25, RAB35, RAB5IF, RABGGTB, RAI14, RAPGEF3, RASA4, RASGRP3, RASL11B, RBCK1, RBFOX1, RBM25, RBM41, RBM43, RBM44, RBSN, RCAN1, RCN1, RDH12, RDH14, RETNLB, RFC2, RFK, RFX4, RFX5, RGS3, RHEX, RHOXF1, RIGI, RIOK3, RIPK1, RIPK2, RIPK4, RMND5B, RNASEL, RNASET2, RNF111, RNF114, RNF139, RNF149, RNF19A, RNF19B, RNF213, RNF31, RNF34, RNFT1, RORC, RPL13, RPL22, RPL27, RPL30, RPL39L, RPS12, RPS3, RPS6KB1, RPS6KB2, RPTN, RRP8, RSAD2, RSBN1, RSF1, RTP4, RUBCN, RUBCNL, RUNDC3B, RUNX1, RXFP2, RXRG, S100A10, S100A11, S100A2, SAA1, SACK1A, SACK1B, SAMD9, SAMD9L, SAMHD1, SAMTOR, SAR1A, SBNO2, SCAMP1, SCARB2, SCG3, SCML4, SCN11A, SCRN3, SDC4, SDR42E1, SEC22B, SECTM1, SELENOI, SELENOS, SEMA3A, SEMA3E, SEMA4C, SEMA6C, SERPINA1, SERPINA5, SERPINE1, SET, SETDB1, SF3B4, SF3B6, SFI1, SH2D4B, SH3GLB2, SH3KBP1, SH3PXD2B, SHC1, SHFL, SIAH2, SIDT1, SIKE1, SIL1, SIN3A, SKA2, SKIDA1, SLC12A5, SLC13A2, SLC15A1, SLC15A3, SLC17A5, SLC22A15, SLC25A20, SLC25A24, SLC25A28, SLC25A40, SLC25A47, SLC27A2, SLC2A13, SLC2A5, SLC35D2, SLC35E4, SLC39A11, SLC6A6, SLC7A13, SLCO4A1, SMARCA5, SMARCAL1, SMARCD2, SMCP, SMG6, SMIM9, SMPDL3B, SMURF1, SMYD2, SNAI3, SNTB1, SNTG2, SNTN, SNX16, SNX27, SNX3, SNX31, SNX6, SOCS1, SOCS4, SOS1, SOX13, SP1, SP110, SP2, SP6, SPATA7, SPG11, SPINK4, SPPL2A, SPTBN4, SQLE, SRI, SRP54, SRPK2, SSBP1, SSTR1, SSUH2, ST6GAL1, STARD13, STAT1, STAT5A, STEAP4, STK24, STRIP1, STX5, STYK1, SULF2, SUMO2, SYNCRIP, SYNJ2BP-COX16, SYNPO, SYNPR, SYPL1, SYT2, SYT6, TAB3, TACC1, TACO1, TAF4B, TANC2, TAPBP, TATDN2, TBC1D14, TBC1D30, TBC1D31, TBC1D32, TBC1D5, TBC1D8, TBK1, TBP, TBX2, TBX4, TCHHL1, TDRD7, TDRKH, TECPR1, TEKT2, TERF2IP, TESPA1, TEX14, TF, TFAP2A, TFAP2B, TFAP4, TGFBRAP1, THBS1, THEM4, THOC3, THOC7, TINF2, TIPARP, TIPE3, TLR3, TMED7-TICAM2, TMEM129, TMEM131L, TMEM140, TMEM178B, TMEM179B, TMEM185B, TMEM216, TMEM219, TMEM229B, TMEM230, TMEM65, TMEM87A, TMOD2, TMOD3, TMSB10, TMTC2, TNFAIP2, TNFAIP8L2-SCNM1, TNFRSF14, TNFRSF25, TNFSF10, TNIP3, TNRC18, TOMM7, TOP1, TOX2, TPBG, TPD52, TPX2, TRABD2A, TRAF1, TRAF4, TRAFD1, TREX1, TRHR, TRIB1, TRIB2, TRIM14, TRIM21, TRIM25, TRIM26, TRIM33, TRIM37, TRIM44, TRIM48, TRIM56, TRPM7, TSEN2, TSHR, TSTD1, TTLL6, TTYH2, TUFT1, TXNIP, TXNRD1, TYW2, UBALD1, UBE2D3, UBE2J1, UBE2L6, UBE2O, UBE2Z, UBR2, UCMA, UGT3A2, UNC45B, UNC5C, UQCRC2, UROS, USP10, USP17L18, USP18, USP30, USP32, USP42, USP6NL, USP8, VAMP8, VAPB, VAV3, VENTX, VEZF1, VIPR1, VMP1, VPS13C, VPS54, VPS72, WASHC5, WBP4, WDR25, WDR45, WDR49, WDR53, WFDC1, WNT3A, WSB2, WWC1, XAF1, XDH, XIAP, XKR7, XPO6, XRN1, YPEL3, YWHAG, YWHAZ, ZBTB18, ZBTB33, ZC2HC1B, ZC3H15, ZC3H8, ZC3HAV1, ZDHHC14, ZFAND6, ZFP36L1, ZFP57, ZFYVE1, ZFYVE26, ZHX1, ZHX2, ZKSCAN3, ZKSCAN8, ZMYM5, ZMYND8, ZNF217, ZNF224, ZNF229, ZNF296, ZNF3, ZNF33B, ZNF517, ZNF572, ZNF583, ZNF592, ZNF595, ZNF639, ZNF687, ZNF710, ZNF750, ZSCAN26

Column: NIHMS62608-supplement-Supplementary_Table_1.xlsx-outfile_out_mergeddirect5Kandpr-other_genes
Caption: start site (TSS). All regions falling within a gene-coding region were also automatically annotated (**Supplementary Table 1**)
Genes (617): AAMDC, AAMP, AANAT, AARS1, ABCB4, ABCD1, ABHD16A, ACBD4, ACBD5, ACHE, ACOT7, ACP2, ACSL5, ACSS1, ACSS2, ACTG1, ACVR1C, ADAMTS9, ADAMTSL4, ADAR, ADGRF3, ADPRS, AGRN, AIPL1, AKAP1, AMPD1, ANGPT1, ANKRD30BL, ANKRD33, ANKRD39, ANKRD53, ANKS1B, ANXA13, AP4B1, AP4E1, APH1A, APOBEC3F, APOL1, APOL2, APOL3, ARFGAP1, ARHGAP17, ARHGAP25, ARHGAP45, ARHGAP5, ARID4B, ARMC10, ARNT, ASB4, ASCC3, ASNS, ATG101, ATP2B4, ATP5MF, ATRIP, ATXN7, ATXN7L1, BAALC, BAGE5, BANP, BAZ1A, BBC3, BCAM, BCAP29, BCAS3, BCAS4, BCL2L1, BCL7B, BEGAIN, BEND7, BIN1, BIRC3, BLVRA, BLVRB, BNIPL, BTN3A1, BTN3A2, BTN3A3, C11orf68, C16orf46, C19orf12, C21orf91, CA12, CACNA1E, CACNA1F, CACYBP, CADPS, CALCOCO2, CALM3, CAPG, CARD6, CASP7, CASP8, CBLL1, CCDC34, CCNT2, CD200R1L, CD274, CD40, CD47, CD79B, CD82, CDC123, CDC27, CDC42SE1, CDC50A, CDK18, CEACAM1, CELF3, CENPN, CERS2, CFAP418, CFAP69, CFLAR, CHD8, CHFR, CIART, CINP, CIRSR, CLDN12, CLDN15, CLEC16A, CLIC5, CLSPN, CMPK2, COPB1, COPS6, CPT1A, CPVL, CRBN, CREM, CROT, CSDE1, CSF1, CSHL1, CSRNP2, CTCFL, CYB561, CYBA, CYP19A1, CYP24A1, CYP3A4, CYP3A7-CYP3A51P, CYTH1, DAXX, DBF4, DCLRE1C, DCTN4, DDHD1, DDO, DDR1, DDX3X, DDX42, DDX54, DEFB121, DENND2C, DERL1, DGLUCY, DHRS2, DHX36, DHX58, DIO1, DMTF1, DMXL2, DNAAF2, DNM2, DPYSL2, DTNA, DUS2, DUSP10, DUX4, E2F3, EBAG9, ECM1, EDN1, EFHC1, EIF2AK2, EIF4E3, ELF3, ELK4, EML1, ENG, ENSA, ENTREP3, EQTN, ERAP1, ERAP2, ETV7, FAM111A, FAM186B, FAM227B, FANK1, FASTKD2, FBXL5, FBXO22, FBXO45, FBXO7, FGG, FITM1, FKBP11, FLT3LG, FMR1, FOLR2, FOXP1, FRG1, FRG2C, FYTTD1, FZD6, GABPB1, GANC, GATAD1, GBA1, GCH1, GDI2, GDPD1, GDPD3, GEMIN7, GK, GLRX2, GNAI3, GNAS, GOPC, GOSR2, GPATCH11, GPBP1, GPHRA, GRB2, GRK6, GSDMD, GSTM2, GSTO1, GUK1, GXYLT1, H2AZ2, H2BC12, H2BC13, H3C11, H3C6, HAS2, HAX1, HDAC7, HEATR4, HELZ2, HERC6, HIPK1, HMGCS1, HNRNPD, HOXC9, HOXD10, HOXD12, HPCAL1, HSDL2, HTATIP2, HYI, ICAM2, IFI35, IFI6, IFIT1, IFIT3, IFITM3, IFRD1, IGF2BP2, IGFBP3, IGFLR1, IL12RB1, IL15, IL15RA, IL17RC, IL18BP, IL7, ILK, INSL3, INVS, ITGA3, ITPR1, ITPRIPL2, JADE1, JMJD6, JOSD1, KARS1, KBTBD4, KCNK10, KCNMA1, KHNYN, KIAA0040, KIAA0232, KIF13A, KLF10, KLHDC9, KLHL18, KRTAP1-1, KRTCAP3, LARP7, LATS1, LCAT, LEMD3, LIF, LIMD2, LINS1, LMLN, LMNA, LRCH1, LRCH4, LRCOL1, LRRC32, LRWD1, LTA4H, LUC7L2, LY6E, LYSMD1, LYSMD2, MAN2B2, MAP3K3, MARCKSL1, MAX, MCL1, MDK, MDM4, ME2, ME3, MED15, MED24, MELTF, MFSD12, MGRN1, MINDY1, MKS1, MOB3C, MOV10, MRPL22, MRPS21, MRPS33, MS4A1, MST1R, MTIF3, MTMR11, MUC20, MX1, MYG1, MYL12A, MYL4, MYO1A, MYO5A, MYOT, MZB1, N4BP2L1, N4BP2L2, NAPEPLD, NBPF15, NCF2, NCOA3, NDRG4, NEDD1, NEDD9, NFATC2, NFIC, NHLRC2, NHP2, NLE1, NMT1, NOTCH2, NR1D2, NR3C1, NSD1, NSMCE2, NT5C3A, NTNG1, NUB1, NUDCD1, NUDT16, NUDT4, NUDT8, NUP107, NUSAP1, NXPE3, OAS1, OAS2, OGFOD3, OGFR, OR2B2, ORC4, ORMDL1, OTUD4, PARP10, PARP2, PARP3, PARP9, PATL2, PCDHA5, PCGF5, PCK2, PCNA, PDCD4, PDE4DIP, PDIA2, PHACTR2, PHLDA3, PILRA, PLA1A, PLAU, PLAUR, PLCG1, PLCXD2, PLEKHA4, PLOD3, PLPP1, PMF1-BGLAP, POGZ, POLR1B, PPIL3, PPM1E, PPP2R2A, PPP4R4, PRAF2, PRELID3B, PRICKLE1, PRKD2, PRR29, PSMA3, PSMA4, PSMA5, PSMB1, PSMB2, PSMB5, PSMB9, PSMC5, PSME1, PSME2, PSMF1, PSMG4, PTBP1, PTK2, PTPN22, PTPN3, PTPRCAP, PTPRN2, PTRH2, PURA, RAB13, RAB1A, RAB24, RAB35, RAB5IF, RAD51B, RAD51C, RAPGEF3, RASA4, RBCK1, RBM41, RDH11, RFC2, RFX5, RNF111, RNF19A, RNF19B, RNF213, RNF34, RORC, RPL13, RPL38, RPS3, RTEL1, RUFY4, RUNDC3B, RUNX1, RXFP2, SAA1, SACK1A, SAMD9, SAR1A, SCARB2, SCG3, SCRN2, SELENOS, SEMA3E, SEMA6C, SERPINA1, SERPINE1, SET, SETDB1, SFI1, SH2B2, SH2D4B, SHC1, SIKE1, SIL1, SIN3A, SIPA1, SKA2, SLBP, SLC12A5, SLC13A2, SLC15A3, SLC22A5, SLC25A22, SLC25A24, SLC25A32, SLC27A2, SLC2A5, SLC33A1, SLC37A3, SLC39A11, SLC6A6, SMARCAL1, SMARCD3, SMG7, SMIM5, SMPDL3B, SMURF1, SNX16, SNX3, SNX6, SP1, SP140, SPATA7, SRI, SRP54, SSBP1, SSUH2, ST6GAL1, STAT1, STEAP4, STMN3, STRIP1, STX10, STX16, STX5, SULF2, SUMO2, SYNCRIP, SYNJ2BP-COX16, SYPL1, SYS1, SYT6, TACC1, TBC1D31, TBC1D5, TBX2, TDRKH, TEKT4, TESPA1, TFAP2A, TGFBRAP1, TINF2, TIPARP, TIPE2, TMED7-TICAM2, TMEM131L, TMEM216, TMEM219, TMEM223, TMEM51, TNFRSF25, TNFSF10, TNIP3, TOGARAM1, TPBG, TRAF1, TRAF2, TRAFD1, TRAPPC14, TRIB2, TRIM14, TRIM26, TRIM33, TRIM37, TRIM72, TRRAP, TSEN2, TSGA10, TSHR, TSSK6, TSTD1, TUBB, TUBD1, TUFT1, TXNRD1, UBE2D3, UBE2L6, UBFD1, UBR2, UGT3A2, USP17L17, USP17L24, USP8, VAMP5, VAPB, VIPR1, VPS13C, VPS54, VPS72, WARS1, WDHD1, WDR73, WFDC6, WWC1, XAF1, XIAP, XKR3, XPO6, XRN1, YWHAZ, ZAN, ZBTB18, ZC3HAV1, ZDHHC14, ZFP36L1, ZFP36L2, ZHX1, ZKSCAN3, ZMYM5, ZMYND8, ZNF3, ZNF524, ZNF583, ZNF718, ZSCAN26

Column: NIHMS62608-supplement-Supplementary_Table_1.xlsx-outfile_out_mergeddirect5Kandpr-other_genes_1
Caption: start site (TSS). All regions falling within a gene-coding region were also automatically annotated (**Supplementary Table 1**)
Genes (1850): AAMP, AARS1, AASS, ABCA5, ABCA9, ABCB4, ABCC5, ABCD1, ABCG1, ABHD12, ABHD12B, ABHD16A, ABL2, ABRA, ABTB2, ABTB3, ACACA, ACBD4, ACBD5, ACBD6, ACBD7, ACER2, ACOT2, ACOT7, ACOX3, ACOXL, ACP2, ACP6, ACSL4, ACSL5, ACSS1, ACSS3, ACTA2, ACVR1C, ADAM12, ADAM22, ADAM23, ADAMTS17, ADAMTS19, ADAMTS6, ADAMTS9, ADAMTSL3, ADAMTSL4, ADAR, ADARB2, ADCY9, ADD2, ADGRD1, ADORA1, ADPRS, AFAP1, AFDN, AFF1, AFF3, AFF4, AGAP1, AGBL1, AGPAT3, AGTPBP1, AIPL1, AK9, AKAP1, AKAP13, AKAP6, AKAP9, ALDH1L2, ALK, ALKBH4, ALPK1, AMBRA1, AMPD1, AMPH, ANGPT1, ANKFN1, ANKIB1, ANKRD11, ANKRD12, ANKRD26, ANKRD27, ANKRD28, ANKRD30BL, ANKRD33B, ANKRD36, ANKRD40, ANKRD46, ANKRD6, ANKS1B, ANO10, ANXA13, ANXA9, AOPEP, AP3S2, AP4B1, AP4E1, APCDD1L, APOBEC3F, APOL2, APOL3, APOL6, APPBP2, ARB2A, ARF6, ARFGAP1, ARFGEF2, ARHGAP12, ARHGAP15, ARHGAP25, ARHGAP26, ARHGAP28, ARHGAP32, ARHGAP40, ARHGAP45, ARHGAP5, ARHGEF10, ARID1A, ARID1B, ARID2, ARID4A, ARID4B, ARK2N, ARL13B, ARL15, ARMC10, ARMH3, ARNT, ARPP19, ARRB1, ARSJ, ASAP1, ASB2, ASCC3, ASH1L, ASNS, ASTN1, ATAD2, ATF3, ATF6, ATF7, ATG101, ATG2B, ATOSA, ATP13A3, ATP13A4, ATP13A5, ATP2C2, ATP5MF-PTCD1, ATP6V0D2, ATP6V1C2, ATP6V1H, ATP8A2, ATP8B4, ATP9A, ATRIP, ATRNL1, ATXN1, ATXN7, ATXN7L1, AUTS2, AXDND1, AZIN1, B2M, B3GNT2, B4GALT5, BAALC, BAG3, BAGE4, BAK1, BANP, BAZ1A, BBS9, BCAP29, BCAR3, BCAS1, BCAS2, BCAS3, BCAS4, BCL2L1, BCL2L13, BCL9, BCO1, BDH1, BEND7, BET1, BFSP2, BIRC6, BLTP1, BLVRA, BMAL1, BMERB1, BMP7, BMPER, BMPR1A, BRD10, BRD3, BRIP1, BTBD10, BTBD7, BTBD9, BTD, BTNL8, BTRC, C10orf71, C14orf132, C16orf46, C16orf96, C19orf12, C19orf38, C1orf105, C1orf174, C1orf21, C1orf56, C2, C21orf91, C2CD2, C3orf49, C3orf70, C5orf15, CA12, CA14, CA2, CA4, CABLES1, CACNA1E, CACNA1F, CACNA1I, CACNA1S, CACNA2D1, CACNB2, CACNB4, CACNG4, CADPS, CALCOCO2, CALCR, CALM3, CAMK1D, CAMTA1, CAP2, CAPG, CAPZA1, CARMIL1, CARS1, CASP7, CATSPERG, CBFA2T3, CBLC, CCDC141, CCDC148, CCDC149, CCDC178, CCDC47, CCDC57, CCDC6, CCDC68, CCDC73, CCDC88C, CCDC92, CCM2, CCM2L, CCND1, CCNJL, CCNY, CCR7, CCSER1, CCT6B, CD101, CD226, CD40, CD47, CD58, CD86, CD8B, CDADC1, CDC27, CDC42SE1, CDC42SE2, CDC50A, CDH1, CDH13, CDH17, CDH4, CDHR3, CDK14, CDK6, CDK8, CDKL1, CDYL, CELF3, CELSR1, CEP112, CEP128, CEP15, CEP350, CEP72, CEP83, CERS2, CERS5, CFAP107, CFAP299, CFAP44, CFDP1, CFHR5, CFLAR, CGN, CHAF1B, CHCHD3, CHCHD6, CHCT1, CHD2, CHD6, CHD7, CHEK2, CHST11, CHSY3, CHURC1-FNTB, CIART, CIITA, CIMIP1, CIMIP5, CINP, CIRSR, CKAP2L, CKAP5, CKS1B, CLASRP, CLDN12, CLIC5, CLIP4, CLMN, CLMP, CLNK, CLTCL1, CMC1, CMC2, CMIP, CMPK2, CMSS1, CNBD1, CNGB3, CNN3, CNNM2, CNNM4, CNOT6L, CNTLN, COBLL1, COL1A2, COL23A1, COL25A1, COL26A1, COL28A1, COL9A3, COLEC12, COMMD10, COPS6, CPA6, CPB1, CPNE3, CPNE8, CPQ, CPT1A, CRACD, CRACDL, CRB1, CRBN, CREBBP, CREBRF, CREM, CRIM1, CRISPLD2, CSDE1, CSF1, CSRNP1, CSRNP2, CSRP1, CTBP2, CTCFL, CTNNA3, CTPS2, CTSK, CTSO, CUL2, CUL5, CUX1, CXorf38, CYB561, CYBA, CYP19A1, CYP24A1, CYP3A4, CYP3A7, DAD1, DAP3, DAPK1, DAPK2, DAPP1, DBR1, DCAF5, DCAF7, DCC, DCDC2, DCLRE1B, DCSTAMP, DCTN4, DDAH1, DDB2, DDHD1, DDX28, DDX42, DDX55, DDX60, DECR1, DEFB116, DENND10, DENND1B, DENND2C, DENND4B, DENND5B, DEPDC1B, DERL1, DEXI, DGKG, DGKI, DGLUCY, DHODH, DHRS2, DHRS9, DHX36, DHX40, DHX58, DHX8, DHX9, DIAPH2, DICER1, DIO1, DIP2A, DIP2B, DIP2C, DLD, DLG1, DLG2, DLGAP1, DMD, DMRT1, DMXL2, DNAH14, DNAH3, DNAH7, DNAH9, DNAJA1, DNAJC15, DNAJC7, DNM3, DNPEP, DOCK4, DOCK8, DOK5, DORIP1, DPYSL2, DRAM1, DRC9, DSCAM, DST, DTL, DTNA, DTNB, DTWD1, DUSP10, DUSP5, DYM, DYNC1H1, DYNC1I1, DYNLL2, EBF1, ECE1, EDAR, EDEM1, EFCAB11, EFCAB13, EFCAB3, EFEMP1, EFHC2, EFR3A, EHBP1, EHD3, EHF, EIF2AK2, EIF2B5, EIF2S2, EIF3E, EIF3H, EIF4E3, EIF4ENIF1, EIPR1, ELAPOR2, ELK4, ELL, ELMO1, ELOVL5, ELOVL6, ELOVL7, ELSPBP1, EMC2, EML2, ENG, ENOX1, ENPEP, ENPP1, ENPP7, ENSA, ENTREP2, EPB41L5, EPHA10, EPHB1, EPPIN-WFDC6, EQTN, ERAP1, ERAP2, ERBB4, ERC2, ERG, ERGIC1, ERICH3, ERLIN1, ERN1, ERO1A, ERP44, ESCO1, ESPNL, ESR1, ESR2, ESRRB, ESRRG, ETFA, ETNK2, ETV7, EVA1C, EXOC4, EXOC6, EXT1, EYA2, EYA4, EYS, F13B, F5, F8, FAM107B, FAM111A, FAM120A, FAM133B, FAM168A, FAM174B, FAM178B, FAM186A, FAM186B, FAM193A, FAM20B, FAM227B, FAM234B, FAM53B, FANCA, FANK1, FAR1, FARP2, FARS2, FASTKD2, FAT3, FBLN1, FBRSL1, FBXL13, FBXL17, FBXL5, FBXL7, FBXO10, FBXO11, FBXO31, FBXO7, FBXW7, FCRL3, FER, FER1L6, FGD2, FGF12, FGF14, FGF7, FILIP1L, FIS1, FKBP11, FLG2, FLNB, FMNL1, FMNL3, FMO5, FN1, FNBP4, FNDC3A, FNDC3B, FNIP1, FOXA1, FOXN3, FOXP1, FRAS1, FRMD3, FRMD4B, FRS2, FSTL5, FTCD, FTO, FTSJ3, FUT9, FYB2, FYTTD1, GABPB1, GABPB2, GAGE10, GALNT15, GALNT2, GANC, GAP43, GAPVD1, GAS2, GATA3, GATA5, GATA6, GATAD1, GATAD2A, GBP1, GBP4, GCH1, GDI2, GDPD1, GDPD4, GEMIN5, GGPS1, GHR, GINS2, GIT2, GJA5, GJA8, GJD3, GK, GLDN, GLG1, GLS, GLTP, GLYR1, GNA13, GNAI1, GNAS, GNAT3, GNB5, GNG12, GOLGB1, GOLPH3L, GOSR2, GPATCH11, GPBP1, GPC3, GPC5, GPHN, GPM6A, GPR158, GPR160, GPR39, GRAMD1B, GRAMD1C, GRB2, GREB1, GRHL2, GRIA1, GRID1, GRID2, GRIK5, GRIP2, GRK6, GRM3, GRM7, GSDMD, GSG1L, GSTM2, GSTO1, GTF2E2, GTF2H3, GTPBP1, GUK1, GULP1, GXYLT1, H1-3, H3C10, HACD2, HACD3, HARS1, HBP1, HCK, HDAC11, HDAC5, HDC, HEATR5A, HEATR6, HECTD1, HELZ, HELZ2, HERC1, HERC6, HEXD, HFE, HFM1, HHAT, HIPK1, HIVEP1, HIVEP2, HIVEP3, HK2, HLCS, HM13, HMCN1, HMGCS1, HNF4A, HNRNPD, HOMER1, HOXB4, HPCAL1, HPSE2, HS6ST2, HSP90AA1, HTR2A, HTT, HYDIN, ICAM2, IDH2, IER2, IFI30, IFI35, IFIT2, IFIT3, IFRD1, IFT172, IFT81, IGF1R, IGFBP7, IGSF11, IGSF21, IGSF3, IL15RA, IL18BP, IL2RA, IL7, ILK, ILRUN, IMMP2L, INPP1, INPP4A, INSL3, INTS2, INVS, IPCEF1, IQSEC1, IQSEC3, IRAG1, IRF1, IRF2, ISG20, ITGA10, ITGA2, ITGA3, ITGA6, ITGA9, ITGB3, ITGB4, ITGB5, ITM2B, ITPK1, ITPR1, ITPR2, ITPRIPL2, IVNS1ABP, JAK2, JARID2, JMJD1C, JPH2, JPH3, KANK1, KARS1, KCNAB1, KCND3, KCNH6, KCNH7, KCNH8, KCNIP1, KCNJ15, KCNK10, KCNK13, KCNK2, KCNMA1, KCNQ3, KCNT2, KCTD16, KDM2A, KDM2B, KDM3B, KDM6A, KHNYN, KIAA0040, KIAA0232, KIAA0513, KIAA1217, KIAA1671, KIF13A, KIF9, KIFC1, KLF7, KLHL14, KLHL28, KLHL29, KLHL32, KLHL6, KMT2C, KMT2E, KPNA5, KPNA7, KRT2, KRT8, KSR2, KTN1, LAMA4, LAMB4, LAMC2, LAPTM4B, LARGE1, LARP1, LARP7, LATS1, LCP1, LEMD3, LEO1, LGMN, LGR4, LGR6, LHFPL2, LHFPL3, LHPP, LIF, LIMCH1, LIMK2, LINGO4, LINS1, LIPI, LIPT1, LMF1, LMLN, LMNA, LMTK2, LOC728743, LPAR1, LPIN1, LPIN3, LRATD2, LRCH1, LRCH3, LRCH4, LRFN5, LRP12, LRP1B, LRP5, LRRC1, LRRC27, LRRC71, LRRC72, LRRD1, LRRN3, LRSAM1, LSM6, LUC7L, LUZP2, LVRN, LYN, LYSMD2, MACROD2, MAGI2, MAGI3, MAL2, MAN1A1, MAP2K5, MAP3K13, MAP3K14, MAP3K3, MAP3K5, MAP4, MAP4K4, MAPK6, MAPKAP1, MAPRE2, MARK2, MARK3, MAST3, MATN2, MAX, MB21D2, MBD5, MBIP, MBNL3, MBP, MBTD1, MCF2L2, MCL1, MCM7, MDGA2, MDK, MDM4, ME3, MECOM, MED12L, MED13, MED13L, MED15, MEF2C, MEGF11, MESD, METTL2A, METTL9, MFSD11, MFSD12, MGAT4C, MGRN1, MICAL2, MIDEAS, MIER1, MINDY1, MINDY2, MIPOL1, MKRN2, MKS1, MLLT3, MMP16, MOB2, MOB3C, MOBP, MOV10, MPP7, MR1, MRC2, MRPS33, MRPS9, MRTFB, MS4A5, MSI2, MST1R, MTG1, MTHFD1, MTHFD1L, MTHFD2L, MTMR1, MTMR14, MTMR4, MTMR8, MTNAP1, MTSS1, MTUS2, MX1, MX2, MXI1, MYH9, MYL12A, MYO1D, MYO3B, MYO5A, MYO5C, MYOF, MYOM1, MYRIP, MYT1L, N4BP2L1, N4BP2L2, NAALADL2, NACA2, NAPB, NAV3, NBEA, NBN, NBPF1, NBPF14, NBPF15, NBPF9, NCALD, NCAPG2, NCKAP5, NCOA2, NCOA3, NCOR2, NDRG1, NDRG4, NDST3, NDUFS3, NDUFS4, NEB, NEBL, NECAB1, NEDD9, NEK7, NEMP1, NEO1, NEURL1, NFATC3, NFIC, NHLRC2, NHP2, NIBAN1, NIF3L1, NIN, NINL, NIPAL2, NIPSNAP3A, NKAIN3, NLGN1, NME7, NMI, NMNAT2, NMNAT3, NMT1, NOL4, NOL4L, NOS1AP, NOTCH2, NPAS3, NPNT, NPR1, NPSR1, NPTX2, NR1D2, NR3C1, NR5A2, NRAS, NRCAM, NRN1, NRP2, NRXN1, NSD1, NSMCE2, NT5C3A, NTN1, NTNG1, NTRK2, NTRK3, NUAK2, NUB1, NUCKS1, NUCLEOLIN, NUDCD1, NUDT5, NUGGC, NUP205, NUP93, NXPE1, NXPE3, NYAP2, OAF, OAS1, OAS2, OGFR, OIP5, OLFML3, OMA1, ONECUT1, OPA1, OPALIN, ORC4, OSBPL5, OTOA, OTOGL, OTOP1, OTUD4, OXCT1, PABPC1, PACS1, PACS2, PAK2, PALLD, PAN3, PANX1, PARD3, PARD6B, PARD6G, PARN, PARP12, PARP3, PARP4, PARP8, PARP9, PATL2, PAWR, PAX9, PAXIP1, PBX1, PC, PCBD2, PCDHA1, PCF11, PCGF5, PCK2, PCLO, PCM1, PCNA, PCSK2, PCSK5, PCSK6, PCYT1A, PDCD4, PDCL3, PDE10A, PDE1C, PDE2A, PDE3A, PDE3B, PDE4D, PDE4DIP, PDE8A, PDF, PDIA2, PDIA3, PDIA6, PDS5A, PDS5B, PDZD2, PDZD8, PDZK1, PDZRN4, PECAM1, PEG10, PFDN4, PFDN5, PGCKA1, PHACTR1, PHACTR2, PHACTR3, PHF12, PHF20, PHF21A, PHLDA3, PHOSPHO2-KLHL23, PHTF1, PHYHIPL, PI4K2B, PID1, PIK3AP1, PIK3C2B, PIK3CG, PIK3R3, PILRA, PIP4K2A, PITPNC1, PKD1L2, PKHD1, PKHD1L1, PKM, PKP1, PKP4, PLAAT3, PLAGL1, PLB1, PLCB1, PLCG1, PLCH1, PLD5, PLEKHA6, PLEKHA7, PLEKHF2, PLEKHG5, PLEKHH1, PLOD3, PLPP3, PLS1, PLSCR1, PLXDC2, PLXNA2, PLXNC1, PMF1-BGLAP, PMS1, PODXL, POGLUT3, POGZ, POLA2, POLB, POLQ, POLR1B, POLR2J3, POLR3GL, POMP, POT1, POU6F2, PPA1, PPARG, PPEF2, PPFIA2, PPFIBP2, PPM1D, PPM1E, PPM1L, PPP1R12A, PPP1R13B, PPP2R2A, PPP2R2C, PPP2R5C, PPP2R5E, PPP3R1, PPP4R4, PRDM15, PREX1, PRICKLE1, PRICKLE2, PRIM2, PRKAA1, PRKACB, PRKAR2B, PRKCB, PRKCE, PRKCI, PRKCQ, PRKD2, PRKG1, PRKG2, PRMT6, PRMT8, PRORP, PRPF40A, PRR5L, PRRC2C, PRTG, PRUNE1, PRUNE2, PSEN2, PSENEN, PSMA3, PSMA5, PSMA6, PSMB1, PSMB2, PSMB4, PSMB8, PSMB9, PSMC5, PSMD6, PSME1, PSME2, PSME4, PSMF1, PSMG4, PTBP1, PTDSS1, PTGFRN, PTPN1, PTPN13, PTPN22, PTPRD, PTPRG, PTPRJ, PTPRK, PTPRN2, PTPRO, PTPRR, PTPRT, PTRH2, PTTG1IP, PUM2, PXDN, PXDNL, PXYLP1, QKI, QSER1, RAB10, RAB11A, RAB11FIP4, RAB11FIP5, RAB12, RAB13, RAB19, RAB25, RAB28, RAB30, RAB3GAP1, RAB7A, RABGAP1L, RABGGTB, RAD51B, RAD51C, RAI14, RALGAPA1, RALGAPA2, RALGPS2, RANBP17, RAPGEF3, RAPGEF4, RARB, RASA2, RASGRP3, RASSF3, RBBP8, RBCK1, RBFOX1, RBFOX3, RBM25, RBM33, RBM43, RBM47, RBMS3, RBSN, RCAN1, RCN1, RCOR1, RDH12, RDH14, RECK, RECQL5, REEP3, RELL1, RELN, RERE, RFC1, RFX3, RFX5, RGS14, RGS17, RGS22, RGS3, RGS6, RHBDL3, RHEX, RHOBTB3, RICTOR, RIMKLB, RIMS2, RIN3, RIOK3, RIPK2, RIPK4, RIPOR3, RITA1, RMI1, RMND5B, RNASEL, RNASET2, RNF115, RNF139, RNF149, RNF19A, RNF19B, RNF213, RNF24, RNF4, RNF43, RNFT1, RNLS, RORC, RP1L1, RPGRIP1, RPIA, RPL13, RPL22, RPL30, RPL37, RPL39L, RPS6KA5, RPS6KB1, RPS6KC1, RPTOR, RSBN1, RSPO4, RTP4, RUFY4, RUNDC3B, RUNX1, RXFP1, RXFP2, RXRG, RYR2, RYR3, S100A10, S100A11, SAA1, SACK1B, SAMD12, SAMD4A, SAMD9L, SAMHD1, SAMTOR, SAR1A, SASH1, SBNO2, SCARB2, SCG3, SCG5, SCIN, SCML4, SCN4A, SCNN1G, SCUBE3, SDC1, SDCCAG8, SDHB, SDK2, SDR42E1, SEC22B, SEC23A, SEL1L2, SEL1L3, SELENOI, SEMA3C, SEMA3E, SEMA4C, SEMA6D, SENP5, SENP7, SERPINA1, SERPINI1, SESTD1, SET, SETD5, SETDB1, SEZ6L, SF3B6, SGMS2, SGTB, SH2B2, SH3GLB1, SH3GLB2, SH3KBP1, SH3PXD2A, SH3RF3, SHANK2, SHC1, SHFL, SIAH2, SIDT1, SIKE1, SIL1, SIN3A, SIPA1, SKA2, SKAP1, SKIDA1, SLC13A2, SLC20A1, SLC22A15, SLC22A5, SLC25A13, SLC25A21, SLC25A22, SLC25A24, SLC25A28, SLC25A32, SLC25A40, SLC26A3, SLC26A7, SLC27A2, SLC28A3, SLC35F4, SLC37A1, SLC38A1, SLC38A4, SLC39A11, SLC44A1, SLC5A8, SLC66A2, SLC6A6, SLC71A1, SLC7A5, SLC8A1, SLCO2A1, SLCO2B1, SLCO3A1, SLCO4A1, SLCO5A1, SLCO6A1, SLIT2, SLIT3, SMARCA2, SMARCA5, SMARCAL1, SMARCD2, SMARCD3, SMCO4, SMCP, SMG6, SMG8, SMIM9, SMOC1, SMPD3, SMPDL3B, SMTNL2, SMURF1, SMYD2, SMYD3, SNCAIP, SNRPA1, SNTB1, SNTG1, SNTN, SNX24, SNX27, SNX29, SNX31, SNX6, SNX9, SOCS4, SORBS1, SORBS2, SORCS2, SORCS3, SORD, SOS1, SOS2, SOX13, SP110, SPAG1, SPAG16, SPAG17, SPAG9, SPATA13, SPATA16, SPATA17, SPATA7, SPATS2L, SPI1, SPINK4, SPMIP2, SPON2, SPPL2A, SPRED2, SPRYD3, SPTBN1, SPTBN4, SPTLC2, SQLE, SQSTM1, SRBD1, SRD5A1, SRGAP2B, SRI, SRPK2, SRSF2, SSBP1, SSTR1, ST6GAL1, ST8SIA4, STARD13, STAT1, STAT3, STAT5A, STAU2, STIL, STK24, STK3, STK32B, STON1-GTF2A1L, STON2, STPG2, STRADA, STRIP1, STS, STX18, STX6, STXBP5L, STXBP6, STYK1, SUCLG2, SULF2, SUSD6, SYBU, SYCP1, SYNE1, SYNE2, SYNJ2BP-COX16, SYNPO, SYNPO2, SYNPR, SYPL1, SYT1, SYT13, SYT2, SYT6, TACC1, TACC2, TACO1, TAF4B, TAFA2, TAMM41, TANC2, TAP1, TAP2, TAPBP, TAPBPL, TAPT1, TARBP1, TARS2, TASOR2, TATDN1, TATDN2, TBC1D1, TBC1D12, TBC1D14, TBC1D5, TBC1D8, TBCD, TBK1, TBX10, TBX2, TBX4, TCERG1, TCF4, TCF7L1, TDP1, TDRD7, TDRKH, TEAD1, TECPR2, TENM2, TENM4, TENT5C, TEX14, TEX2, TFAP2A, TFAP4, TGFB2, TGFBRAP1, TGM1, THADA, THEM4, THOC5, THOC7, THRAP3, THSD4, TIAM2, TIPARP, TIPE3, TLCD1, TLE3, TLK2, TLN2, TLR3, TM9SF4, TMCC3, TMED7-TICAM2, TMEM108, TMEM131L, TMEM132C, TMEM140, TMEM150C, TMEM178B, TMEM179B, TMEM219, TMEM229B, TMEM231, TMEM44, TMEM51, TMEM65, TMOD1, TMOD2, TMOD3, TMOD4, TMSB10, TMTC2, TNFAIP2, TNFAIP8L2-SCNM1, TNFRSF14, TNIK, TNIP3, TNR, TNRC18, TNRC6B, TNS1, TOGARAM1, TOGARAM2, TOM1L2, TOMM7, TOP1, TOX2, TPD52, TPK1, TPO, TRAF4, TRAFD1, TRAK2, TRANK1, TRAPPC12, TRAPPC14, TRAPPC9, TRHR, TRIB2, TRIM14, TRIM21, TRIM24, TRIM25, TRIM33, TRIM37, TRIM44, TRIP12, TRIQK, TRMO, TRPM1, TRPM7, TRRAP, TSC22D1, TSC22D2, TSGA10, TSHR, TSHZ2, TSHZ3, TTC21B, TTC27, TTC28, TTC39B, TTC7A, TTC7B, TTLL6, TTLL9, TUBD1, TUFT1, TWF1, TXLNG, TXNRD1, UACA, UBE2D3, UBE2E1, UBE2H, UBE2K, UBE2L6, UBE2O, UBE2Z, UBR2, UBR5, UCMA, UMODL1, UNC13B, UNC13C, UNC45B, UNC5A, UNC79, UNC80, UPF2, UROS, USF1, USH2A, USP10, USP12, USP18, USP22, USP30, USP32, USP34, USP42, USP6NL, USP7, USP8, UVRAG, VAMP5, VAPB, VASH1, VAV2, VAV3, VCAN, VENTX, VEZF1, VGLL4, VIPR1, VMP1, VPS13B, VPS13C, VPS45, VPS4B, VPS50, VPS72, VTI1A, VWA3B, VWA8, VWC2L, WARS1, WASHC5, WDFY2, WDHD1, WDR20, WDR25, WDR44, WDR45, WDR72, WDR74, WFDC1, WFS1, WNT3A, WNT5B, WSB2, WWOX, WWP1, XAF1, XIAP, XKR7, XPC, XPNPEP1, XPO4, XPOT, XPR1, XRN1, XXYLT1, YPEL2, YWHAE, YWHAG, YWHAQ, ZBTB41, ZC2HC1B, ZC3H13, ZDHHC13, ZDHHC21, ZFAND6, ZFHX3, ZFPM1, ZFPM2, ZFR, ZFYVE1, ZHX1, ZHX2, ZHX3, ZKSCAN3, ZMYM2, ZMYND8, ZNF107, ZNF148, ZNF217, ZNF224, ZNF277, ZNF296, ZNF3, ZNF334, ZNF33A, ZNF33B, ZNF341, ZNF365, ZNF367, ZNF395, ZNF517, ZNF521, ZNF565, ZNF572, ZNF595, ZNF609, ZNF618, ZNF704, ZNF710, ZNF717, ZNF787, ZNF789, ZNF804B, ZNFX1, ZPBP, ZSCAN26
